Paper: PMC13541293
Source: Rummagene, which extracts columns of genes from supplementary tables. Genes are given as human symbols even where the study used another organism, and not in the table's order.

Column: v1.xml-TABLE_1-Gene
Genes (8): LTB CD19 CXCL13 TFF1 IL12B CXCL9 ZMYND10 SPIB
